Paper: PMC10780064
Source: Rummagene, which extracts columns of genes from supplementary tables. Genes are given as human symbols even where the study used another organism, and not in the table's order.

Column: materials-17-00188.nxml--Weighting_Factors
Caption: step, each type of petrographic feature is multiplied by weighting factors, as presented in **Table 1**  Petrographic features and corresponding weighting factors for DRI [19]CCAOCAOCAGCADDAPCCPCCPG
Genes (5): CAD, CRYGD, DAP, FAM120B, FBN2
